Paper: PMC10803754
Gene lists read by software from the paper's tables and supplementary files (Rummagene). Names were converted to human gene symbols, whatever the organism studied; row order is not kept.

Column: 41419_2024_6440_MOESM9_ESM.xlsx-Sheet1-Antibody_Target
Genes (8): CCDC39 ARL13B TP73 STIL RBL1 SASS6 DEUP1 RSPH9
